Gene lists read by software from the paper's tables and supplementary files (Rummagene). Names were converted to human gene symbols, whatever the organism studied; row order is not kept.

Genes (170): ADNP, AGT, APH1B, AREG, ARHGEF7, AURKA, AURKB, BCLAF1, BCOR, BRAT1, CALCR, CAST, CBX7, CCNB1, CCND1, CCND3, CCNG1, CCNT1, CD8A, CDC25B, CDC7, CDK1, CDK4, CDKN2A, CDKN2AIP, CEBPB, CEL, CIB1, CKAP2L, CKS1B, CLCA2, CNOT6, CNOT7, CNOT8, COPS3, COPS5, COPS6, COPS7A, COPS7B, CSF2, CX3CR1, CYP24A1, DACH2, DAPK2, DCAF1, DDIAS, DDX20, DDX53, DICER1, DNMT1, DNMT3B, E2F1, E2F2, E2F4, EP400, ERVW-1, EWSR1, FANCC, FERMT3, FOXM1, FOXO3, FZD4, GON4L, GPBP1, GRID2, GTSE1, H1-6, HNF4A, HOXA9, HSP90AA1, HSPB1, ID3, IFNGR1, IL2RG, KCNA1, LCK, LDLR, MAGEA4, MASTL, MDC1, MELK, MOS, MTBP, MUC13, MVK, MYBL2, MYOD1, NACC1, NDN, NFYB, NINJ1, NLRP3, NNMT, NOL3, NR1H3, NRAS, NSA2, NUMB, PAIP2, PARN, PAX7, PCBP4, PCLAF, PDK1, PIM1, POLDIP2, POLR3G, PSMD10, PTGER2, PTPN2, PTPRC, RABL6, RAD23A, RARA, RASSF6, RBL1, RBL2, RCHY1, RECK, REV3L, RITA1, RPL23, RPL24, RPL5, RPL7A, RPS25, RPS27, RPS27L, RPS7, S100A6, SDC2, SHOX, SIRT1, SIX2, SMARCC1, SMOC2, SMYD3, SNCAIP, SNCB, SNX6, SPRR2B, SRSF3, STUB1, SVIL, SYN1, SYN2, TAGLN, TAL1, TASP1, TBX2, TBX21, TCF3, TCF7, THG1L, THOC5, TOM1L1, TOP3A, TOX, TP53BP1, TP73, TRIM39, TTC5, UBE4B, USP15, USP2, VNN1, WEE1, XPO1, ZBTB17, ZMAT3
Column: Table_7.xlsx-LPS_Val_down-Upstream_Regulator
Caption: Click here for additional data file

Genes (985): ABCA1, ABCB4, ABL1, ABL2, ABLIM1, ABLIM2, ABLIM3, ACAT1, ACAT2, ACKR1, ACOD1, ACOX1, ACSL1, ACTG1, ACTN4, ACVR2A, ACVRL1, ADAMTS12, ADAMTS13, ADCY1, ADCYAP1R1, ADIPOQ, ADIPOR1, ADM, AGT, AHR, AIM2, AIMP1, AKAP10, AKNA, AKT1, ALDH1A2, AMBRA1, ANGPT2, ANKS1A, ANPEP, AP2M1, AP2S1, AP3B1, APBB1, APEX1, APH1A, APOA1, APOA2, APOE, APP, AQP1, AREG, ARHGAP31, ARHGEF11, ARHGEF17, ARHGEF28, ARID5A, ARV1, ASH1L, ATF2, ATF4, ATF6, ATG16L1, ATG5, ATG7, ATIC, ATP2B2, ATP5IF1, ATP6AP2, ATP6V0C, ATP6V1B1, ATP8A2, AVP, AXIN1, BAX, BCAP31, BCL2, BCL3, BCL6, BDKRB2, BDNF, BHLHE40, BID, BIRC2, BIRC3, BMP2, BMP6, BMP7, BMPR2, BMX, BNIP3, BRAF, BRD2, BRD4, BTK, BTNL2, C1QA, C3AR1, C5, C5AR1, C9, CACNA1A, CACNA1C, CALCA, CAMKK1, CAPN3, CARM1, CASP8, CASQ1, CASR, CCK, CCL2, CCL3, CCL5, CCL7, CCN1, CCR2, CCR8, CD14, CD1D, CD2, CD247, CD274, CD28, CD36, CD38, CD3E, CD40, CD40LG, CD44, CD47, CD5, CD86, CDC42, CDK5, CDK5R1, CDK9, CDKL2, CDKN1A, CDKN2A, CEBPA, CEBPB, CENPU, CERS3, CERS4, CETP, CGA, CHI3L1, CHRNA1, CHUK, CIDEB, CISH, CITED2, CLDN3, CLDN6, CLEC4E, CLPP, CLPX, CMTM7, CNGA2, CNGA3, CNGB3, CNR1, CNTF, COL10A1, COL18A1, COL2A1, COL4A3, COL5A1, COL9A1, COMP, COP1, CPT1B, CREB1, CREB3, CREB3L2, CREB3L4, CREBBP, CRLF1, CRY1, CSF1, CSF1R, CSF2, CSF2RA, CSF2RB, CSF3, CSF3R, CSGALNACT1, CSK, CST4, CST5, CTLA4, CTNNB1, CTSE, CTSG, CTTNBP2, CX3CL1, CXCL12, CXCR3, CXCR4, CYB561A3, CYB5R4, CYBA, CYP19A1, CYP8B1, CYRIA, CYRIB, CYTH3, DACH1, DBT, DBX1, DDIT3, DDX17, DEF6, DEPDC1, DGAT1, DKK1, DKK3, DLAT, DMD, DNAH8, DOCK2, DRD1, DRD2, DSCAM, DST, DUSP1, DYSF, EBF2, EBI3, ECD, ECI1, ECSIT, EDN1, EDNRA, EEF1A1, EFHD2, EGF, EGFR, EGR1, EHD1, EHHADH, EHMT1, EIF2AK3, EIF4EBP2, ELL2, ELOVL3, ENG, EP300, EPAS1, EPGN, EPHX2, EPO, ERBB2, ERG, ERN1, ERN2, ESR1, ESR2, ESRRA, ETV5, EXOSC10, F2, F2R, F2RL3, FABP2, FABP4, FADD, FAM13A, FAM3B, FANCD2, FAS, FASLG, FBXO25, FBXO32, FBXW8, FCGR1A, FCGR2A, FERMT2, FEV, FGB, FGF1, FGF10, FGF14, FGF2, FGF21, FGF7, FGFR1, FGFR2, FGFR4, FKRP, FLNA, FLT1, FLT3LG, FN1, FOS, FOSB, FOSL1, FOXA1, FOXA2, FOXC2, FOXM1, FOXO1, FOXO3, FOXO4, FOXP3, FPR2, FRS2, FTH1, FYB1, G6PC1, GABRG2, GAD1, GADD45G, GAS6, GAST, GATA3, GATA6, GBP2, GFAP, GFI1, GHRHR, GHSR, GIP, GJA1, GLI3, GLP1R, GLUL, GMNN, GNA12, GNA13, GNA14, GNA15, GNAQ, GNMT, GNRH2, GPAT4, GPER1, GPHA2, GPHB5, GPI, GPR4, GPX1, GRAP, GRB10, GRB14, GRM5, GRN, GTF2I, HBB, HDAC1, HDAC3, HDAC6, HFE, HGF, HIC1, HIF1A, HLX, HMGXB4, HMOX1, HNF4A, HNRNPD, HOOK3, HOXA10, HOXA3, HOXA4, HOXA9, HPS1, HPSE, HRAS, HSP90B1, HSPG2, HTT, HVCN1, IAPP, ICAM1, IDO1, IDO2, IFI16, IFNA2, IFNAR1, IFNB1, IFNE, IFNG, IFNL1, IGF1, IGF1R, IGF2BP3, IGF2R, IGFBP5, IGFBP7, IKBKB, IKBKG, IKZF1, IKZF3, IL10, IL10RA, IL10RB, IL11, IL11RA, IL12A, IL12B, IL13, IL15, IL17A, IL1A, IL1B, IL1R1, IL1RN, IL2, IL20RA, IL21, IL24, IL26, IL27, IL27RA, IL2RB, IL3, IL32, IL33, IL4, IL5, IL6, IL6R, ILF3, ILK, INS, INSIG1, INSR, IPMK, IRAK1, IRF1, IRF2, IRF3, IRF4, IRF6, IRF7, IRF8, IRS1, ISG15, ITCH, ITGA3, ITGA7, ITGAV, ITGB1, ITGB3, ITK, IVNS1ABP, JAG1, JAK1, JUN, JUNB, KCNE3, KCNIP3, KCNK13, KCNK2, KDM1A, KDM5A, KDR, KHDRBS1, KIDINS220, KIFAP3, KIT, KITLG, KL, KLB, KLF2, KLF3, KLF4, KLF5, KLF6, KLHL13, KLHL42, KLHL9, KLK1, KLKB1, KMT2D, KRAS, KRIT1, KRT3, LAMA1, LAMC1, LAMP2, LAT, LCK, LDB1, LDLR, LEP, LEPR, LGALS1, LGALS3, LIF, LILRA2, LIMS1, LIPA, LIPE, LIPG, LMAN1, LMNA, LMO2, LOXL2, LPIN1, LPL, LRP1B, LSP1, LTA, LTBP4, LY96, M6PR, MAFF, MAFG, MANF, MAP1LC3B, MAP2K1, MAP2K3, MAP2K4, MAP2K7, MAP3K14, MAP3K3, MAP4K4, MAPK1, MAPK10, MAPK14, MAPK3, MAPK8IP2, MAPKAPK2, MAPT, MBNL3, MCAT, MDK, MDM4, ME1, MED13, MED21, MED7, MEF2D, MET, METTL14, METTL3, METTL8, MITF, MKNK1, MLLT11, MLXIP, MMP1, MMP11, MMP3, MMP9, MOG, MPC1, MPZ, MRTFA, MRTFB, MS4A1, MSTN, MTOR, MTTP, MUC1, MYADM, MYC, MYCN, MYD88, MYL2, MYOC, MYOCD, MYOF, NAB2, NAMPT, NANOG, NCEH1, NCF1, NCK1, NCOA2, NCOA3, NCOA6, NCOR2, NCSTN, NEIL2, NEUROG1, NFATC2, NFE2L2, NFIL3, NFIX, NFKB1, NFKBIA, NGF, NKX3-1, NLRP12, NLRP2, NLRP3, NLRX1, NMB, NMU, NOD2, NOSTRIN, NOTCH1, NOTCH3, NOX4, NOXO1, NPC1, NPC2, NPFF, NPM1, NPS, NPVF, NPY, NR0B2, NR1D1, NR1H4, NR1I2, NR1I3, NR2F1, NR3C1, NR4A1, NRAS, NRIP1, NTHL1, NTRK1, NUMBL, NUP107, NUS1, OGA, OLR1, OMG, OSBPL8, OSCAR, OSM, OSMR, OSTM1, P2RY1, PACS2, PAK2, PAX3, PBX2, PCBP2, PCSK9, PDE5A, PDGFRB, PDPN, PDX1, PELP1, PEMT, PF4, PGR, PIBF1, PIK3R1, PIM1, PIM3, PLA2R1, PLAGL2, PLAU, PLCD1, PLCG1, PLCG2, PLG, PLIN5, PLN, PLP2, PLPP3, PML, PMM2, PMP22, PNPLA2, PNPLA8, PON1, POR, POU2F2, POU4F3, POU5F1, PPARA, PPARD, PPARG, PPARGC1A, PPP1CA, PPP1R15A, PPP1R1B, PPP2R5E, PPP3CA, PPY, PRAME, PRCP, PRDM1, PRDX6, PREB, PRF1, PRG2, PRKAA2, PRKAG3, PRKCA, PRKCB, PRKCE, PRKCQ, PRKG1, PRKN, PRL, PRMT1, PRMT5, PRNP, PROC, PRRX1, PSEN1, PSMB10, PSMB11, PSMB8, PTEN, PTGER1, PTGER4, PTGIS, PTGS2, PTH, PTHLH, PTK2B, PTN, PTP4A1, PTPA, PTPN11, PTPN3, PTPN6, PTPRH, PTPRJ, QRFP, RAB27A, RAC1, RAMP3, RANBP10, RARA, RASA1, RASSF1, RB1, RBCK1, RBM5, RC3H1, RCAN1, REL, RELA, REN, RET, REXO4, RGS10, RGS18, RGS2, RGS20, RHEB, RHO, RHOA, RICTOR, RIPK2, RLN2, RNF138, ROCK1, ROCK2, RPL22, RPS6KA1, RPS6KA4, RPS6KB1, RPTOR, RSL1D1, RTKN, RUNX1, RUNX2, RXRA, RXRB, RYR1, S100A10, S1PR3, SALL4, SATB1, SBNO2, SCARB1, SCD5, SCN7A, SCNN1A, SDHB, SEC16B, SECISBP2, SEL1L, SELENOH, SELENOS, SEMA7A, SEPHS1, SERPINA1, SETDB1, SF1, SFRP1, SFTPA1, SFTPA2, SFTPC, SGF29, SGMS2, SGPP2, SHARPIN, SHC1, SIPA1, SIRT1, SIRT3, SIRT6, SLC10A1, SLC10A2, SLC1A2, SLC22A5, SLC27A2, SLC2A1, SLC2A12, SLC39A13, SLC4A1, SLC51A, SLC52A1, SLPI, SMAD5, SMARCA2, SMARCA4, SMYD1, SNRPB, SNTB1, SOCS1, SOCS3, SOCS7, SORL1, SOS1, SOST, SOX1, SOX2, SOX3, SOX4, SP1, SP100, SP110, SP2, SP3, SPHK1, SPI1, SPP1, SPRY2, SPTBN1, SPTLC2, SPZ1, SRC, SREBF1, SREBF2, SRP54, SSRP1, STARD3, STARD4, STARD5, STAT1, STAT3, STAT4, STAT5A, STAT6, STEAP1, STEAP2, STEAP3, STIM2, STK11, STK38L, STS, STX12, STXBP3, STXBP4, SUMO3, SUPT16H, SYK, TAS1R3, TAT, TAX1BP3, TCF4, TCF7, TCF7L2, TCL1A, TEAD1, TEAD2, TEAD3, TEAD4, TENM1, TERF2, TERT, TFAM, TFAP2A, TFAP2C, TFAP4, TFEB, TFRC, TG, TGFB1, TGFB1I1, TGFB2, TGFB3, TGFBR1, TGFBR2, TGM2, TH, THBS1, THBS4, THPO, THRA, TICAM1, TIMP1, TIRAP, TLE1, TLN2, TLR2, TLR3, TLR4, TLR7, TLR9, TMBIM6, TMED10, TMEM123, TMPRSS4, TNF, TNFAIP3, TNFRSF17, TNFRSF1A, TNFRSF1B, TNFRSF25, TNFSF11, TNFSF13B, TOP1, TP53, TP63, TP73, TRADD, TRAF2, TRAF3, TRAF5, TRAP1, TREM2, TRIB2, TRIM24, TRPM3, TSC1, TSC2, TSLP, TSPO, TSSK3, TTC39B, TTC7A, TUBB3, TWIST1, TWIST2, TXN, TXNIP, TYROBP, UBA1, UBD, UBE2V1, UBQLN2, UCHL1, UQCC3, UQCRFS1, USE1, USF1, USP22, UTS2R, VAV1, VCAN, VCP, VDR, VEGFA, VHL, VIPR1, VLDLR, VPS18, VTN, VWF, WFDC1, WNT3A, WT1, WWTR1, XBP1, XCL1, XDH, XPA, YTHDF2, YWHAG, YWHAZ, ZAP70, ZBTB1, ZBTB10, ZBTB33, ZEB1, ZFP36, ZFPM1, ZNF106, ZNF224, ZNF366, ZNF467, ZNF613, ZYX
Column: Table_7.xlsx-LD_Val_up-Upstream_Regulator
Caption: Click here for additional data file

Genes (250): ACTL6A, ADRA1A, ADRA1D, AHR, AKT2, ANO6, API5, AREG, ARHGEF7, AURKB, AVPR2, BRD4, BTN3A1, BTN3A2, BTNL2, BUB1B, CALHM6, CASR, CCND1, CCNE1, CD177, CD27, CD7, CD70, CD96, CDC20, CDC23, CDC27, CDC7, CDK1, CDK4, CDKN1A, CDKN2A, CEACAM1, CEACAM3, CEBPB, CEBPG, CELF1, CKAP2L, CKS1B, CNEP1R1, CNOT6, CNOT6L, CNOT7, CNTN1, COPS3, COPS5, COPS6, COPS7A, COPS7B, CSF2, CSF3, CUX1, CX3CL1, CXCR6, CYCS, CYP1B1, CYP24A1, DACH2, DCAF1, DGKD, DICER1, DLX4, DMAP1, DMP1, DNM1L, DNMT1, DPP4, DTNA, DYRK1A, E2F1, E2F2, E2F3, E2F4, EDN3, EEF1D, EIF6, ELF1, EP400, EPAS1, EPO, ESR2, EVL, FAM168A, FOXF1, FOXM1, FOXO1, FOXO3, FOXP3, FREM1, FREM2, FZR1, GABPB1, GAD2, GADD45G, GIMAP1-GIMAP5, GON4L, GPBP1, GPI, GSTA4, HAVCR1, HGF, HLA-A, HLA-DPB1, HMGN5, HOXA11, HOXA3, HRH3, HSPB1, ICAM3, ID3, IFNGR2, IGF2, IKZF1, IL16, IL19, IL31, IL6, INSR, IRF4, ITGAE, ITGB7, JPH4, KCNQ2, KDM5B, KITLG, KY, LAYN, LBH, LCK, LDLR, LIN9, MAP1S, MAP3K9, MAPK8IP1, MAPKAPK2, MCM2, MCM3, MFAP5, MINDY3, MITF, MLF1, MSRA, MUC5AC, MYBL2, MYCL, MYOD1, N4BP2L2, NDN, NDP, NDUFA13, NFYB, NKAP, NNMT, NPTX1, NR1H3, NR4A3, NRAS, NTRK2, NUDT6, PAIP2, PBX3, PCLAF, PDK1, PDLIM2, PGLYRP1, PGLYRP2, PGLYRP3, PGLYRP4, PI3, PIK3IP1, PIM1, PIP5K1C, PLCD4, PLD4, PLK2, PLP1, PNRC1, POLA2, PPARA, PPP3CC, PSMC5, PTGER2, PTPMT1, PTPN11, PTPN2, PTPRC, PTPRJ, PTTG1, PVALB, RAB3B, RABL6, RARA, RASGRP2, RASSF7, RB1, RBL1, RECK, RGS6, RHOH, RNF19B, ROR2, RPS15, RUNX1, RUVBL2, SALL3, SH2D1B, SHOX, SIX2, SKAP1, SLAMF1, SLC6A1, SLC7A8, SLPI, SMARCB1, SMOC2, SNX6, SPHK2, SRRT, SSTR2, SYK, TACR2, TAL1, TASP1, TBX2, TCF3, TFRC, TLX1, TOB1, TOX, TP53, TRAF2, TRD, TREM2, TRIM28, UQCRFS1, URI1, USP15, USP2, VASH2, VDR, YAP1, YY1, ZBTB17, ZCCHC7, ZFPM1, ZG16, ZRANB1, ZYG11A, ZYG11B
Column: Table_7.xlsx-LD_Val_down-Upstream_Regulator
Caption: Click here for additional data file

Paper: PMC9730246 (part 2 of 2)
